Paper: PMC8418125
Gene lists read by software from the paper's tables and supplementary files (Rummagene). Names were converted to human gene symbols, whatever the organism studied; row order is not kept.

Column: fcell-09-726549.nxml--Unnamed_1
Caption: in each group was analyzed, and 29 shared proteins were harvested. As shown in **Table 4**  Common DEPs associated with metabolic pathways in OIM vs. CM and OIM+DHEA vs. CM groupsALPLAMY1AARG1ATP5DATP5LATP6 (MT-ATP6)ATP6V0CATP8CHIACOX1COX2COX4I1CYP2S1CYTB (MT-CYB)EXT1HEL-S-271 (MT-ATP5B)HEL-S-41HGDHSD11B1MAOANNMTPFASQ59E93RFKUGP2UQCR11ALDOALDHAPRPS1
Genes (25): ALDOA ALPL AMY1A ARG1 ATP5F1D ATP5MG ATP6V0C CHIA COX4I1 CYP2S1 EXT1 HGD HSD11B1 LDHA MAOA MT-ATP8 MT-CO1 MT-CO2 NNMT PFAS PRPS1 RFK RGN UGP2 UQCR11
